Paper: PMC6541490
Source: Rummagene, which extracts columns of genes from supplementary tables. Genes are given as human symbols even where the study used another organism, and not in the table's order.

Column: v1.xml-Table_6-Gene_Abbreviation
Genes (8): APOE APP CAV2 DBN1 DCX DYRK1A SIRT3 SNCA
